Gene lists read by software from the paper's tables and supplementary files (Rummagene). Names were converted to human gene symbols, whatever the organism studied; row order is not kept.

Genes (39): ACTA2, ACTC1, APOB, CASQ2, COL3A1, DES, DSC2, DSP, FBN1, GLA, JUP, KCNE1, KCNE2, KCNH2, KCNJ2, KCNQ1, KRAS, LAMP2, LMNA, MYBPC3, MYH11, MYH7, MYL2, MYL3, PCSK9, PKP2, PRKAG2, PTPN11, RAF1, RBM20, SCN5A, SOS1, TGFB2, TGFBR1, TGFBR2, TNNI3, TNNT2, TPM1, TTN
Column: 12265_2016_Article_9673.nxml--Core_genes
Caption: The maximal data output of the MiSeq was 6.6 GB (up to 42.**1**)  ICC disease genes (n = 43) categorised by primary disease association and regions not covered at 20× read depth using ICCv2 and NextSeq 500 sequencingACTA2COL3A1FBN1MYH11TGFB2TGFBR1TGFBR2DSC2Desmoglein 2DSPJUPPKP2SCN5ACASQ2Ryanodine receptor 2 (cardiac)DESLMNAMYBPC3MYH7RBM20TNNI3TNNT2TPM1TTNAPOBLow-density lipoprotein receptorPCSK9ACTC1Cysteine and glycine-rich protein 3 (cardiac LIM protein)MYL2MYL3KCNE1KCNE2KCNH2KCNJ2KCNQ1KRASPTPN11RAF1SOS1GLALAMP2PRKAG2

Genes (100): ABCC9, ABCG8, ACTA1, ACTN2, AKAP9, ANK2, ANKRD1, APOE, BAG3, BRAF, CACNA1C, CACNA2D1, CACNB2, CALM1, CALR3, CASQ2, CAV3, CAVIN4, CBL, CETP, COL3A1, COX15, CRYAB, CSRP3, CTF1, DES, DMD, DNAJC19, DOLK, DTNA, EFEMP2, ELN, EMD, FHL1, FHL2, FKTN, FXN, GAA, GATAD1, GPD1L, HCN4, ILK, JPH2, JUP, KCND3, KCNE1, KCNE2, KCNE3, KCNJ2, KCNJ5, KCNJ8, KLF10, KRAS, LAMA2, LAMA4, LAMP2, LDB3, LDLRAP1, LTBP2, MAP2K1, MAP2K2, MIB1, MYH6, MYO6, MYOZ2, MYPN, NEXN, NOTCH1, NPPA, NRAS, PDLIM3, PLN, PRDM16, PTPN11, RAF1, RANGRF, RBM20, SCN2B, SCN3B, SCN4B, SCO2, SGCB, SGCD, SHOC2, SLC25A4, SLC2A10, SNTA1, SOS1, SREBF2, TCAP, TGFB2, TGFB3, TMPO, TNNC1, TRDN, TRIM63, TRPM4, TTN, TXNRD2, VCL
Column: 12265_2016_9673_MOESM1_ESM.xlsx-ST1_List_of_genes-Table_S1_Full_ICCv1_n_169_gene_list_and_additional_genes_n_5_in_ICCv2_panel_with_summary_disease_variant_and_initial_citation_data
Caption: further genes of research interest by a team of cardiologists and clinical geneticists (Table **S1**)  (XLSX 199 kb)

Paper: PMC4767849
